Source: Rummagene, which extracts columns of genes from supplementary tables. Genes are given as human symbols even where the study used another organism, and not in the table's order.

Genes (12): MAPK8 PTGS2 IL5 JAK2 PPARA MAPK1 MAPK14 STAT3 IL13 MAPK3 IL4 IL6
Column: ao2c07366.nxml--target
Caption: Primers were purchased from Sangon Biotech (Shanghai, China), and detailed information is shown in **Table 1**  Primers Used for Quantitative Real-Time Polymerase Chain Reaction (QPCR) AssayGADPHIL-1βIL-6TNF-αMAPK1MAPK3PPARAPTGS2MAPK8JAK2MAPK14STAT3IL-4IL-5IL-13

Paper: PMC10034984
